Gene lists read by software from the paper's tables and supplementary files (Rummagene). Names were converted to human gene symbols, whatever the organism studied; row order is not kept.

Genes (32): CLPX, STOML2, MRPL33, ISCU, SUCLG1, DLD, MT-CYB, ATP5F1B, HSPD1, FH, NDUFV2, NFS1, TUFM, VCP, NFU1, MT-ND1, MRPL27, NDUFS8, ATP5F1A, SDHA, PDHB, GLRX5, NDUFV1, NDUFS7, MAT1A, FDX1, ACO1, YME1L1, PCCB, SDHB, CLPP, HSPA9
Column: 13040_2025_Article_499.nxml-Table_1-Gene_symbol

Paper: PMC12661794
